Source: Rummagene, which extracts columns of genes from supplementary tables. Genes are given as human symbols even where the study used another organism, and not in the table's order.

Genes (102): UBE2C, CCL18, NUPR1, ZNF880, ALDH1L2, PPA2, DHRS9, CACNG1, UNC80, ZNF219, ASPM, TRAF3IP2, STC2, CDCA5, ZNF610, SPATA13, GIMAP4, MYO1G, CORO7, TREM2, CYTL1, SHC3, RASL12, MATN3, PRPH, PLA2G2D, FBLN1, MUSK, FMOD, ADAM21, MT1G, PPP4R3C, JMJD7, RRM2, KIR2DL4, MXRA8, GRIA1, CILP2, TM4SF19, GRM7, PCLAF, CRTAM, MMP9, RNASE1, PRUNE2, STC1, ROR1, TYMS, CDH1, LYSMD2, NACA2, TEAD2, SPC24, LEF1, ITGA3, ENTHD1, PKDCC, APOC2, MAP2K5, TMEM171, GDF1, CEACAM6, DLK1, BIRC5, SCGB2A2, ARSF, CD177, ASAH2, SH2D2A, TDRD15, GPR31, MFAP2, FOLR2, ZNF462, RIMS2, FBLN2, MMP12, OTOF, TUBA8, NUDT10, SELENOP, SLC16A3, MKI67, KIRREL2, EIF4A2, MYL1, CLNK, CLDN7, TK1, APBB2, SYT6, FOXI1, KRT4, TRPC4, SPP1, CR2, KLHDC8B, LALBA, STOML3, CD244, MAEL, TSHZ3
Column: 41467_2020_18546_MOESM12_ESM.xlsx-Sheet1-Unnamed_1
Caption: Supplementary Dataset 9

Paper: PMC7545100
